Paper: PMC12238561 (part 14 of 17)
Source: Rummagene, which extracts columns of genes from supplementary tables. Genes are given as human symbols even where the study used another organism, and not in the table's order.

Column: 42003_2025_8460_MOESM2_ESM.xlsx-IDs_S27_LF_C2_24h-Unnamed_5
Genes (1482): AACS, AARS1, ABAT, ABCB7, ABCC3, ABCD3, ABCE1, ABHD11, ABHD6, ABLIM1, ACAA1, ACAA2, ACACA, ACAD9, ACADM, ACADS, ACADSB, ACADVL, ACAT1, ACAT2, ACBD3, ACBD5, ACIN1, ACLY, ACO1, ACO2, ACOX1, ACP1, ACSL1, ACSL3, ACSL4, ACSL5, ACSS2, ACTA2, ACTB, ACTN1, ACTN4, ACTR2, ACTR3, ACY1, ACY3, ADA, ADAM10, ADAM9, ADD1, ADD3, ADH1C, ADH5, ADPRS, AFDN, AFG3L2, AGFG1, AGMAT, AGPS, AGR2, AGR3, AGRN, AHCY, AHCYL2, AHNAK, AHSA1, AIFM1, AIMP1, AIMP2, AK1, AK2, AK3, AK4, AKR1A1, AKR1B10, AKR1C3, AKR7A2, ALB, ALDH18A1, ALDH1A1, ALDH1B1, ALDH2, ALDH3A1, ALDH3A2, ALDH6A1, ALDH7A1, ALDH9A1, ALDOA, ALDOB, ALDOC, ALMS1, ALYREF, ANP32A, ANP32B, ANP32E, ANPEP, ANXA1, ANXA10, ANXA11, ANXA13, ANXA2, ANXA3, ANXA4, ANXA5, ANXA7, AP1B1, AP1G1, AP1M2, AP2A1, AP2B1, AP2M1, AP3B1, AP3D1, AP3S1, APAF1, APEH, APEX1, API5, APMAP, APOA4, APPL1, APRT, ARCN1, ARF3, ARF4, ARFGAP3, ARFIP1, ARHGAP1, ARHGAP18, ARHGDIA, ARHGEF16, ARL8B, ARPC1B, ARPC2, ARPC3, ARPC4, ARPC5, ARRB1, ASAH1, ASL, ASPH, ASS1, ATAD3A, ATIC, ATL3, ATP1A1, ATP1B1, ATP2A2, ATP2B1, ATP5F1A, ATP5F1B, ATP5F1C, ATP5F1D, ATP5MG, ATP5MK, ATP5PB, ATP5PD, ATP5PF, ATP5PO, ATP6V1A, ATP6V1B2, ATP6V1C1, ATP6V1E1, ATP8B3, ATXN2L, BAG6, BAIAP2L1, BAX, BAZ1B, BCAP31, BCAS1, BCLAF1, BDH2, BKGD, BLVRB, BOLA2B, BPNT1, BRI3BP, BROX, BSG, BTF3, BUB3, BZW1, BZW2, C1QBP, C1orf116, CA2, CACYBP, CAD, CALM1, CALML4, CALR, CALU, CAMK2D, CAMSAP3, CAND1, CANX, CAP1, CAPG, CAPN1, CAPN2, CAPNS1, CAPRIN1, CAPZA1, CAPZB, CARM1, CARMIL1, CARS1, CASK, CASP3, CASP6, CAST, CAT, CBR1, CC2D1A, CCAR1, CCT2, CCT3, CCT4, CCT5, CCT6A, CCT7, CCT8, CD2AP, CD44, CD59, CD63, CDC37, CDH1, CDH17, CDHR2, CDK5RAP3, CEMIP2, CERT1, CES2, CFAP47, CFL1, CGN, CHCHD2, CHCHD3, CHGA, CHMP1A, CHMP2B, CHMP4B, CHTOP, CIAPIN1, CIB1, CKAP4, CKAP5, CKMT1B, CLCA1, CLIC1, CLINT1, CLMN, CLPP, CLPTM1, CLTA, CLTB, CLTC, CMAS, CMBL, CMC1, CMPK1, CNDP2, CNN2, CNOT1, CNOT12, CNPY2, COG5, COL17A1, COMT, COPA, COPB1, COPB2, COPE, COPG1, COPS2, COPS4, COPZ1, COQ9, CORO1B, CORO1C, CORO7, COTL1, COX4I1, COX5A, COX5B, COX6B1, COX6C, COXFA4L3, CPNE3, CPOX, CPPED1, CPS1, CPT1A, CPT2, CRACD, CREB1, CRYL1, CRYZ, CS, CSDE1, CSE1L, CSTB, CSTF2, CTBP1, CTNNA1, CTNNB1, CTNND1, CTSB, CTSC, CTSD, CTSS, CTTN, CWC15, CXADR, CYB5A, CYB5B, CYB5R3, CYBRD1, CYC1, CYCS, CYFIP1, CYP2S1, CYP51A1, DARS1, DARS2, DAZAP1, DBI, DBN1, DBNL, DCPS, DCTN1, DCTN2, DDAH1, DDAH2, DDB1, DDC, DDOST, DDX1, DDX17, DDX19A, DDX21, DDX39B, DDX3X, DDX46, DDX5, DECR1, DEK, DHCR7, DHRS1, DHRS4, DHX15, DHX9, DIABLO, DIAPH1, DKC1, DLAT, DLD, DLG1, DLST, DMBT1, DNAJA2, DNAJB1, DNAJB11, DNAJC3, DNAJC7, DNM1L, DNM2, DPM1, DPM3, DPP3, DPP4, DPYSL2, DSC2, DSG2, DSP, DSTN, DTYMK, DYNC1H1, DYNC1I2, DYNC1LI2, DZIP1, ECHS1, ECI2, ECPAS, EDC4, EEA1, EEF1A1, EEF1B2, EEF1D, EEF1G, EEF2, EFHD2, EFTUD2, EHD1, EHD4, EHHADH, EIF1AX, EIF1B, EIF2S1, EIF2S3, EIF3A, EIF3B, EIF3CL, EIF3E, EIF3F, EIF3H, EIF3I, EIF3J, EIF3L, EIF4A1, EIF4A3, EIF4B, EIF4G1, EIF4G2, EIF4H, EIF5A, EIF5B, EIF6, ELAVL1, ELOB, EMC1, EMD, EML4, ENO1, ENO2, ENO3, ENOPH1, EPB41L1, EPB41L2, EPCAM, EPHX1, EPHX2, EPPK1, EPRS1, EPS15, EPS8, EPS8L3, ERAP1, ERH, ERLIN2, ERO1A, ERP29, ERP44, ESD, ESYT1, ESYT2, ETF1, ETFA, ETFB, ETFDH, ETHE1, EWSR1, EZR, F11R, FABP1, FABP2, FABP5, FAHD2A, FAM114A1, FAM120A, FAM3C, FARSA, FARSB, FASN, FBL, FBP1, FBXO2, FCGBP, FDFT1, FDPS, FDXR, FH, FHL2, FKBP1A, FKBP3, FKBP4, FLII, FLNA, FLNB, FSCN1, FUBP1, FUS, G3BP1, G6PD, GAK, GALE, GALK1, GALNT3, GALNT7, GANAB, GAPDH, GARS1, GART, GATM, GBE1, GCLC, GCN1, GDA, GDI2, GEMIN4, GET3, GFPT1, GFUS, GGCT, GGT1, GHRL, GIPC1, GIPC2, GLB1, GLO1, GLOD4, GLRX, GLRX3, GLS, GLUD1, GMDS, GMPPB, GMPR2, GNA11, GNAI3, GNAS, GNB2, GNS, GOLGA2, GOLGB1, GOLIM4, GOLM1, GORASP2, GOT1, GOT2, GPA33, GPD1L, GPD2, GPHN, GPI, GPX2, GPX4, GRB2, GRHPR, GSN, GSPT1, GSR, GSS, GSTA2, GSTK1, GSTM1, GSTM3, GSTO1, GSTP1, GSTT1, GTF2I, H1-4, H1-5, H2AZ1, H2BC18, H3C12, H4C16, HADH, HADHA, HADHB, HARS1, HDAC1, HDGF, HDHD3, HDHD5, HDLBP, HEATR5B, HEBP1, HEBP2, HECTD3, HEXA, HEXB, HGS, HIBADH, HIBCH, HID1, HINT1, HIP1R, HK2, HKDC1, HLA-A, HLA-DRB1, HLA-G, HMGA1, HMGB1, HMGB2, HMGCL, HMGCS1, HMGCS2, HMOX1, HMOX2, HNRNPA0, HNRNPA1, HNRNPA2B1, HNRNPA3, HNRNPC, HNRNPD, HNRNPDL, HNRNPF, HNRNPH1, HNRNPH3, HNRNPK, HNRNPL, HNRNPM, HNRNPR, HNRNPU, HNRNPUL1, HNRNPUL2, HOOK2, HP1BP3, HPGD, HPRT1, HSD17B10, HSD17B11, HSD17B12, HSD17B2, HSD17B4, HSDL2, HSP90AA1, HSP90AB1, HSP90B1, HSPA1A, HSPA4, HSPA5, HSPA8, HSPA9, HSPB1, HSPD1, HSPE1, HSPG2, HSPH1, HYOU1, IARS1, IARS2, IDE, IDH1, IDH2, IDH3A, IDH3B, IDH3G, IDI1, IFI35, IGF2BP2, IGF2R, IGFBP2, ILF2, ILF3, IMMT, IMPA1, IMPDH2, INF2, INPP4B, IPO5, IPO7, IQGAP1, IQGAP2, IRF2BP2, IRGQ, IST1, ISY1, ITGA2, ITGA6, ITGB1, ITGB4, ITLN1, ITPA, ITPR3, IVD, JPT1, JPT2, JUP, KARS1, KHSRP, KIF5B, KLC4, KPNA3, KPNB1, KRT1, KRT10, KRT14, KRT18, KRT19, KRT2, KRT20, KRT5, KRT7, KRT77, KRT8, KRT80, KRT9, KTN1, LACTB2, LAD1, LAMB1, LAMP1, LAMTOR1, LAP3, LARS1, LASP1, LBR, LDHA, LDHB, LEMD2, LETM1, LGALS3, LGALS3BP, LGALS4, LIMA1, LIN7C, LLGL2, LMAN1, LMAN2, LMNA, LMNB1, LMNB2, LMO7, LOC102724023, LONP1, LPP, LRBA, LRPAP1, LRPPRC, LRRC47, LRRC59, LRRFIP1, LSM4, LSM6, LSR, LSS, LTA4H, LTF, LUC7L2, LYAR, LYPLA2, LYZ, M6PR, MACF1, MACROH2A1, MACROH2A2, MAGEE1, MAGT1, MANF, MAOA, MAP2K1, MAP4, MAPK3, MAPRE1, MAPRE2, MARCKS, MARCKSL1, MARK2, MARS1, MAT2A, MAT2B, MATR3, MAVS, MCCC1, MCCC2, MCM4, MCM6, MCM7, MCU, MDH1, MDH2, ME1, MEP1A, METAP2, MGAM2, MIA2, MIF, MISP, MLEC, MME, MMUT, MOGS, MPST, MRPL12, MRPL37, MRPL38, MRPL44, MRPL9, MRPS22, MRPS23, MRPS25, MT-CO2, MTA2, MTCH2, MTDH, MTHFD1, MTTP, MUC1, MUC13, MUC19, MUC2, MUC6, MVD, MVK, MVP, MYDGF, MYH14, MYH9, MYL1, MYL12B, MYL6, MYO15B, MYO18A, MYO1A, MYO1C, MYO1D, MYO1E, MYO5B, MYO6, MYO7B, MYOF, NAA15, NACA, NAMPT, NAP1L4, NAPRT, NARS1, NASP, NCKAP1, NCLN, NDRG1, NDUFA10, NDUFA13, NDUFA5, NDUFA7, NDUFA9, NDUFB10, NDUFC2, NDUFS1, NDUFS2, NDUFS3, NFU1, NHERF1, NIBAN2, NIPSNAP1, NIT2, NME1, NME2, NMT1, NNT, NOMO1, NONO, NOP2, NOP56, NOP58, NPC2, NPEPPS, NPM1, NQO1, NSDHL, NSF, NSFL1C, NT5C3A, NTPCR, NUBP1, NUCB1, NUCB2, NUCLEOLIN, NUDC, NUDT21, NUDT5, NUMA1, NUP205, NUP214, NUTF2, OAS1, OAT, OBSCN, OCIAD1, OCIAD2, OCLN, OGDH, OLA1, OLFM4, OPA1, OTC, OTUB1, OXA1L, OXCT1, P4HA1, P4HA2, P4HB, PA2G4, PABPC1, PABPN1, PACSIN2, PAFAH1B1, PAICS, PAIP1, PAK1, PAK2, PARK7, PARP1, PARP4, PBDC1, PCBD1, PCBP1, PCK1, PCK2, PCMT1, PCNA, PCNP, PCYOX1, PCYT1A, PCYT2, PDCD10, PDCD4, PDCD6, PDCD6IP, PDHA1, PDIA3, PDIA4, PDIA6, PDLIM1, PDLIM2, PDLIM5, PDS5A, PDXDC1, PDXK, PEBP1, PEPD, PEX11B, PFAS, PFDN1, PFKL, PFKP, PFN1, PGAM1, PGD, PGK1, PGLS, PGM1, PGM2, PGM3, PGRMC1, PGRMC2, PHB1, PHB2, PHGDH, PIGR, PITPNA, PITPNB, PITRM1, PKM, PKP2, PKP3, PLAA, PLCB3, PLEC, PLIN3, PLOD1, PLOD2, PLOD3, PLPBP, PLS1, PLS3, PLXNB2, PML, PMM2, PMPCA, PMPCB, PNN, PNP, PNPO, PNPT1, POF1B, POR, PPA1, PPA2, PPAT, PPIA, PPIB, PPIL1, PPL, PPM1G, PPME1, PPP1CA, PPP2CB, PPP2R1A, PPP3CA, PPP5C, PRDX1, PRDX2, PRDX3, PRDX4, PRDX5, PRDX6, PREP, PRKAR2A, PRKCD, PRKCSH, PRKDC, PRPF19, PRPF6, PRPF8, PRPS1, PRPSAP2, PRRC1, PRRC2C, PRXL2A, PRXL2B, PSAP, PSAT1, PSMA1, PSMA2, PSMA3, PSMA4, PSMA5, PSMA6, PSMA7, PSMB1, PSMB2, PSMB3, PSMB4, PSMB5, PSMB6, PSMB7, PSMB8, PSMC1, PSMC2, PSMC3, PSMC4, PSMC5, PSMC6, PSMD1, PSMD10, PSMD11, PSMD12, PSMD13, PSMD14, PSMD2, PSMD3, PSMD4, PSMD5, PSMD6, PSMD8, PSME1, PSME2, PSME3, PSPC1, PTBP1, PTGES2, PTGR1, PTPN11, PTPRF, PUF60, PXN, PYCARD, PYCR1, PYGB, PYM1, QARS1, QDPR, QSOX1, RAB10, RAB11B, RAB14, RAB1A, RAB27B, RAB2A, RAB35, RAB3GAP2, RAB5C, RAB6A, RAB7A, RAC1, RACK1, RAD23B, RAD50, RALY, RAN, RANBP1, RANBP2, RANGAP1, RAP1GDS1, RAP2C, RAPH1, RARS1, RBBP4, RBM14, RBM25, RBM47, RBM8A, RBMX, RBP2, RCC1, RCC2, RCN1, RDH11, REEP6, REG4, RETSAT, RHOC, RHOF, RHPN2, RMDN1, RNASE1, RNH1, RNPEP, ROCK1, ROCK2, RPIA, RPL10, RPL10A, RPL11, RPL12, RPL13, RPL13A, RPL14, RPL15, RPL17, RPL18, RPL18A, RPL19, RPL21, RPL22, RPL23, RPL23A, RPL24, RPL26, RPL27, RPL27A, RPL28, RPL29, RPL3, RPL30, RPL31, RPL32, RPL34, RPL35, RPL35A, RPL36, RPL36AL, RPL38, RPL4, RPL5, RPL6, RPL7, RPL7A, RPL8, RPLP0, RPLP2, RPN1, RPN2, RPS10, RPS11, RPS12, RPS13, RPS14, RPS15A, RPS17, RPS18, RPS19, RPS2, RPS20, RPS21, RPS25, RPS26, RPS27A, RPS27L, RPS3, RPS3A, RPS4X, RPS5, RPS6, RPS6KA1, RPS6KA3, RPS7, RPS8, RPS9, RPSA, RRBP1, RSL1D1, RTCB, RTN4, RTRAF, RUVBL1, RUVBL2, S100A10, S100A11, S100A14, S100A16, S100A4, S100A6, SACK1B, SACM1L, SAE1, SAFB, SAMM50, SAR1B, SARNP, SARS1, SARS2, SBDS, SCAMP3, SCARB2, SCD, SCFD1, SCIN, SCP2, SCRN1, SDHA, SDHB, SEC13, SEC16A, SEC22B, SEC23B, SEC23IP, SEC24A, SEC24C, SEC31A, SEC61A1, SEC61B, SELENBP1, SEPTIN11, SEPTIN2, SEPTIN7, SEPTIN9, SERBP1, SERPINB1, SERPINB5, SERPINB6, SERPINB9, SERPINH1, SET, SF3A1, SF3A3, SF3B1, SF3B2, SF3B3, SFN, SFPQ, SFXN1, SGPL1, SH3BGRL3, SH3KBP1, SHMT1, SHMT2, SHPK, SHTN1, SI, SKP1, SLC12A2, SLC12A7, SLC16A1, SLC16A3, SLC25A13, SLC25A24, SLC25A3, SLC25A5, SLC2A1, SLC3A2, SLC5A1, SLC67A1, SLC6A8, SLK, SMARCC2, SMC1A, SMC3, SMIM24, SNAP23, SND1, SNRNP200, SNRNP70, SNRPA1, SNRPB, SNRPB2, SNRPD2, SNRPD3, SNRPF, SNX1, SNX12, SNX5, SNX6, SOD1, SORD, SPAG9, SPCS2, SPINT1, SPR, SPTAN1, SPTBN1, SPTLC1, SPTLC2, SQOR, SRC, SRI, SRP68, SRP72, SRP9, SRPRB, SRRM2, SRRT, SRSF1, SRSF2, SRSF6, SRSF7, SSB, SSBP1, SSRP1, ST13, STARD10, STAT1, STAT3, STAU1, STIP1, STK24, STK39, STMN1, STOML2, STRAP, STT3B, STX7, STXBP2, STYXL2, SUCLA2, SUCLG1, SUCLG2, SUGT1, SULT1A3, SUPT16H, SURF4, SVIL, SYNCRIP, SYNE2, SYNJ2BP, SYTL4, TACSTD2, TAGLN2, TALDO1, TARS1, TBCA, TBCB, TBCD, TBL2, TBXAS1, TCEA1, TCERG1, TCOF1, TCP1, TECR, TEP1, TES, TF, TFAM, TFF3, TFG, TFRC, THRAP3, THUMPD1, TIA1, TIMM44, TIMM8B, TIPRL, TJP1, TJP2, TKFC, TKT, TLN1, TM9SF2, TM9SF3, TM9SF4, TMCO1, TMED10, TMED2, TMED4, TMED5, TMED9, TMOD3, TMPO, TNIK, TOM1, TOMM22, TOMM70, TOP1, TP53I11, TP53I3, TPD52, TPD52L2, TPI1, TPM1, TPM3, TPM4, TPMT, TPP2, TPR, TRA2B, TRAM1, TRAP1, TRIM16, TRIM25, TRIM28, TRIR, TRMT10C, TSFM, TSG101, TST, TTC38, TTLL12, TUBA1B, TUBA4A, TUBB, TUBB4B, TUFM, TWF1, TWF2, TXN, TXNDC17, TXNDC5, TXNL1, TXNRD1, U2AF1, UBA1, UBA2, UBA6, UBAP2L, UBE2K, UBE2L3, UBE2N, UBE2V2, UBQLN1, UBR4, UBXN1, UFL1, UFM1, UGDH, UGGT1, UGP2, UGT1A1, UGT2B17, UMPS, UNC45A, UPF1, UQCRB, UQCRC1, UQCRC2, UQCRFS1, UQCRH, USH1C, USO1, USP14, USP5, USP7, VAPA, VARS1, VASP, VAT1, VCL, VCP, VDAC1, VDAC2, VDAC3, VIL1, VILL, VNN1, VPS28, VPS29, VPS35, VPS4B, VSNL1, VTA1, VWA5A, WASF2, WASHC2C, WASL, WDR1, XPNPEP1, XPO1, XPO7, XRCC5, XRCC6, YARS1, YBX1, YES1, YWHAB, YWHAE, YWHAH, YWHAQ, YWHAZ, ZFR, ZG16, ZYX

Column: 42003_2025_8460_MOESM2_ESM.xlsx-IDs_S28_OPN_C2_24h-Unnamed_5
Genes (1555): AACS, AAMP, AARS1, ABAT, ABCB7, ABCC3, ABCE1, ABCF1, ABHD11, ABHD14B, ABLIM1, ACAA1, ACAA2, ACACA, ACAD9, ACADM, ACADS, ACADSB, ACADVL, ACAT1, ACAT2, ACBD3, ACBD5, ACIN1, ACLY, ACO1, ACO2, ACOT11, ACOX1, ACP1, ACSF2, ACSL1, ACSL3, ACSL5, ACSS2, ACTB, ACTN1, ACTN4, ACTR2, ACTR3, ACY1, ACY3, ADA, ADAM10, ADAM9, ADD1, ADD3, ADH1C, ADH4, ADH5, ADI1, ADSS2, AFDN, AFG3L2, AGFG1, AGPS, AGR2, AGR3, AGRN, AHCY, AHCYL2, AHNAK, AIFM1, AIMP1, AK1, AK2, AK3, AK4, AKAP6, AKAP8, AKAP9, AKR1A1, AKR1B10, AKR1C1, AKR1C3, AKR7A2, AKR7A3, ALB, ALCAM, ALDH18A1, ALDH1A1, ALDH2, ALDH3A1, ALDH3A2, ALDH6A1, ALDH7A1, ALDH9A1, ALDOA, ALDOB, ALDOC, ANKFY1, ANKRD36C, ANP32A, ANP32B, ANPEP, ANXA1, ANXA10, ANXA11, ANXA13, ANXA2, ANXA3, ANXA4, ANXA5, AP1B1, AP1G1, AP1M2, AP1S1, AP2A1, AP2B1, AP3B1, AP3S1, APEH, APEX1, API5, APMAP, APOA4, APRT, ARCN1, ARF1, ARF4, ARFIP1, ARHGAP1, ARHGAP17, ARHGAP18, ARHGDIA, ARL8B, ARPC1B, ARPC2, ARPC3, ARPC4, ARPC5, ARRB1, ASL, ASPH, ASS1, ATAD3A, ATIC, ATL3, ATP13A1, ATP1A1, ATP1B1, ATP1B3, ATP2A2, ATP5F1A, ATP5F1B, ATP5F1C, ATP5F1D, ATP5MG, ATP5PB, ATP5PD, ATP5PF, ATP5PO, ATP6V1A, ATP6V1B2, ATP6V1C1, ATXN2L, BAG6, BAX, BCAP31, BCAS1, BCKDK, BDH1, BDH2, BKGD, BLVRB, BOLA2B, BPNT1, BRI3BP, BROX, BSG, BTF3, BUB3, BZW1, BZW2, C1QBP, C1orf116, CA2, CA9, CAB39, CACYBP, CAD, CALM1, CALML4, CALR, CALU, CAMK2D, CAND1, CANX, CAP1, CAPG, CAPN1, CAPN2, CAPN5, CAPNS1, CAPRIN1, CAPZA1, CAPZA2, CAPZB, CARM1, CARMIL1, CARS1, CASK, CASP3, CASP6, CAST, CAT, CBR1, CBX3, CC2D1A, CCAR1, CCAR2, CCDC47, CCDC73, CCT2, CCT3, CCT4, CCT5, CCT6A, CCT7, CCT8, CD2AP, CD44, CD59, CDC37, CDH1, CDH17, CDHR2, CDK5RAP3, CDK9, CDKN2AIP, CDV3, CEMIP2, CEP290, CES2, CFL1, CGN, CHCHD3, CHCHD4, CHD4, CHGA, CHMP1A, CHMP2B, CHMP4B, CIAO2B, CIAPIN1, CIB1, CIRBP, CKAP4, CKAP5, CKMT1B, CLCA1, CLDN3, CLIC1, CLIC4, CLINT1, CLMN, CLPP, CLTA, CLTB, CLTC, CMAS, CMBL, CMPK1, CNDP2, CNN2, CNN3, CNOT12, CNPY2, COA3, COASY, COG4, COG5, COL17A1, COL6A3, COMT, COPA, COPB1, COPB2, COPE, COPG1, COPS2, COPS3, COPS4, COQ6, COQ9, CORO1B, CORO1C, COTL1, COX4I1, COX5A, COX5B, COX6B1, COX6C, COXFA4L3, CPNE3, CPOX, CPS1, CPSF6, CPSF7, CPT1A, CPT2, CRAT, CRK, CRYL1, CRYZ, CS, CSDE1, CSE1L, CSK, CSNK1A1L, CSNK2B, CSRP1, CSTB, CSTF2, CTNNA1, CTNNB1, CTNND1, CTPS1, CTSA, CTSB, CTSD, CTSE, CTSS, CTSZ, CTTN, CUL4B, CXADR, CYB5A, CYB5B, CYB5R1, CYB5R3, CYBRD1, CYCS, CYFIP1, CYP2S1, CYP51A1, DAD1, DARS1, DBI, DBNL, DCPS, DCTD, DCTN1, DCTN2, DCTN3, DDAH1, DDAH2, DDB1, DDC, DDOST, DDRGK1, DDX1, DDX17, DDX21, DDX39B, DDX3X, DDX46, DDX5, DECR1, DEK, DENND4C, DHCR7, DHRS4, DHRS7, DHX15, DHX9, DIABLO, DIAPH1, DKC1, DLAT, DLD, DLST, DMBT1, DNAJA2, DNAJB1, DNAJC10, DNAJC13, DNAJC3, DNM2, DPM3, DPP3, DPP4, DPP7, DPYSL2, DSG2, DSP, DSTN, DTX3L, DTYMK, DUOX2, DUSP3, DYNC1H1, DYNC1I2, DYNC1LI2, DYNLL2, ECH1, ECHS1, ECI2, EDC4, EEA1, EEF1A1, EEF1B2, EEF1D, EEF1G, EEF2, EFHD2, EFTUD2, EHD1, EHD4, EHHADH, EIF1B, EIF2S1, EIF2S2, EIF2S3, EIF3A, EIF3B, EIF3CL, EIF3E, EIF3F, EIF3J, EIF3L, EIF4A1, EIF4A2, EIF4B, EIF4E, EIF4G1, EIF4G2, EIF5, EIF5A, EIF5B, EIF6, ELAVL1, ELOB, ELOC, EMD, EML4, ENO1, ENSA, EPB41L1, EPB41L2, EPB41L3, EPCAM, EPHX2, EPPK1, EPRS1, EPS15, EPS8, EPS8L1, EPS8L2, EPS8L3, ERAP1, ERGIC1, ERH, ERLIN2, ERO1A, ERP29, ERP44, ESD, ESYT1, ESYT2, ETF1, ETFA, ETFB, ETFDH, ETHE1, EVPL, EWSR1, EZR, F11R, FABP1, FABP2, FABP5, FADS2, FAM114A1, FAM120A, FAM162A, FAM3B, FAM3C, FAM3D, FARSA, FARSB, FASN, FBL, FBLIM1, FBP1, FBXO2, FCGBP, FDFT1, FDPS, FDXR, FER1L6, FH, FHL2, FKBP2, FKBP3, FKBP4, FLII, FLNA, FLNB, FUBP1, FUBP3, FUT5, FXR2, G3BP1, G6PD, GAK, GALE, GALM, GALNT1, GALNT7, GANAB, GAPDH, GARS1, GART, GATM, GBE1, GCC2, GCLC, GCN1, GCNT3, GDA, GDI1, GDI2, GET3, GFPT1, GFUS, GGCT, GHITM, GIPC1, GLB1, GLO1, GLOD4, GLRX, GLRX3, GLS, GLUD1, GMDS, GMFB, GMPPB, GMPR2, GMPS, GNA11, GNAI3, GNB1, GNB2, GNS, GOLGA2, GOLGA4, GOLGB1, GOLM1, GORASP2, GOT1, GOT2, GPA33, GPD2, GPHN, GPI, GPS1, GPX4, GRB2, GRHPR, GRN, GRPEL1, GSN, GSPT1, GSR, GSS, GSTA2, GSTK1, GSTM3, GSTM5, GSTO1, GSTP1, GSTT1, GTF2I, H1-2, H1-5, H2AC17, H2BC11, H3C12, H4C16, HACL2, HADH, HADHA, HADHB, HARS1, HCCS, HDAC2, HDGF, HDHD5, HDLBP, HEBP1, HEBP2, HECTD1, HECTD3, HEXA, HEXB, HIBADH, HIBCH, HID1, HINT1, HINT2, HIP1R, HK2, HKDC1, HLA-A, HLA-DRB1, HLA-G, HMCN1, HMGA1, HMGB1, HMGB2, HMGCS1, HMGCS2, HMOX1, HNRNPA0, HNRNPA1, HNRNPA2B1, HNRNPA3, HNRNPAB, HNRNPC, HNRNPD, HNRNPDL, HNRNPF, HNRNPH1, HNRNPH3, HNRNPK, HNRNPL, HNRNPM, HNRNPR, HNRNPU, HNRNPUL1, HNRNPUL2, HP1BP3, HPGD, HPRT1, HSD17B11, HSD17B12, HSD17B2, HSD17B4, HSD17B8, HSDL2, HSP90AA1, HSP90AB1, HSP90B1, HSPA1A, HSPA4, HSPA4L, HSPA5, HSPA8, HSPA9, HSPB1, HSPD1, HSPE1, HSPG2, HSPH1, HTATIP2, HUWE1, HYOU1, IARS1, IARS2, IDE, IDH1, IDH2, IDH3A, IDH3B, IDH3G, IDI1, IGF2BP2, IGF2R, IGFBP2, ILF2, ILF3, ILK, IMMT, IMPA1, IMPDH2, INF2, INTS3, IPO4, IPO5, IPO7, IQGAP1, IQGAP2, IRF2BP2, IST1, ITGA2, ITGA6, ITGB1, ITGB4, ITLN1, ITPA, ITPR3, ITSN1, IVD, JPT1, JUP, KARS1, KHDRBS1, KHSRP, KIAA1217, KIF5B, KLC1, KLC4, KPNA4, KPNA6, KPNB1, KRT1, KRT10, KRT18, KRT19, KRT2, KRT20, KRT6B, KRT7, KRT8, KRT80, KTN1, KYAT3, L2HGDH, LACTB2, LAD1, LAMB1, LAMC2, LAMP1, LAP3, LARS1, LASP1, LBR, LCMT1, LDHA, LDHB, LETM1, LGALS3, LGALS3BP, LGALS4, LIMA1, LIN7C, LLGL2, LMAN1, LMAN2, LMNA, LMNB1, LMNB2, LMO7, LONP1, LPP, LRBA, LRPAP1, LRPPRC, LRRC47, LRRC59, LRRFIP1, LSM6, LSM7, LSR, LSS, LTA4H, LUC7L2, LYAR, LYPLA1, LYPLA2, LYZ, LZIC, MACROH2A1, MANF, MAOA, MAOB, MAP1S, MAP2K1, MAP2K2, MAP2K3, MAP4, MAP7, MAPK1, MAPK3, MAPRE1, MAPRE2, MARCKS, MARCKSL1, MARK2, MARS1, MAT2A, MAT2B, MATR3, MAVS, MBOAT7, MCCC1, MCCC2, MCM2, MCM3, MCU, MDH1, MDH2, ME1, ME2, MECP2, METAP1, MIA2, MIA3, MIF, MISP, MLEC, MME, MMUT, MOGS, MPST, MRPL1, MRPL12, MRPS2, MRPS22, MRPS23, MRPS25, MSMO1, MT-CO2, MTCH2, MTDH, MTHFD1, MTREX, MTTP, MUC1, MUC13, MUC17, MUC2, MUC6, MVD, MVK, MVP, MYDGF, MYH14, MYH9, MYL1, MYL12B, MYL6, MYO15B, MYO18A, MYO1A, MYO1C, MYO1D, MYO1E, MYO6, MYO7B, MYOF, NAA15, NAGK, NAMPT, NANS, NAP1L4, NAPRT, NARS1, NASP, NAXE, NCKAP1, NCLN, NDRG1, NDUFA5, NDUFA7, NDUFA9, NDUFB1, NDUFC2, NDUFS1, NDUFS2, NDUFV1, NENF, NFKB1, NFU1, NHERF1, NIBAN2, NIPSNAP1, NME1, NME2, NNT, NOMO1, NONO, NOP2, NOP56, NOP58, NPC2, NPEPPS, NPM1, NPTN, NQO1, NSDHL, NSF, NSFL1C, NSUN2, NUBP1, NUCB1, NUCLEOLIN, NUDC, NUDT21, NUDT5, NUMA1, NUP155, NUP88, NUP98, OAT, OCIAD2, OCLN, OGDH, OLA1, OLFM4, OPA1, OPTN, OSGEP, OTC, OTUB1, OXCT1, OXSR1, P4HA1, P4HA2, P4HB, PA2G4, PABPC1, PABPN1, PACSIN2, PAFAH1B1, PAG1, PAICS, PAIP1, PAK2, PAPSS2, PARK7, PARP1, PARP4, PAWR, PAXX, PBDC1, PCBP1, PCCA, PCK1, PCK2, PCLO, PCMT1, PCNA, PCNP, PCYT2, PDAP1, PDCD10, PDCD4, PDCD6, PDCD6IP, PDHA1, PDHB, PDHX, PDIA3, PDIA4, PDIA6, PDLIM1, PDLIM2, PDLIM5, PDS5A, PDXDC1, PDXK, PEBP1, PEPD, PEX11B, PFAS, PFDN1, PFDN2, PFKFB2, PFKL, PFKP, PFN1, PGAM1, PGAM5, PGD, PGK1, PGM1, PGM2, PGM3, PGRMC1, PGRMC2, PHB1, PHB2, PHGDH, PIGR, PITPNB, PITRM1, PKM, PKP2, PKP3, PLCB3, PLEC, PLIN3, PLOD1, PLOD2, PLOD3, PLPBP, PLS1, PLS3, PLXNB2, PML, PMM2, PMPCA, PMPCB, PNN, PNP, PNPO, POF1B, POR, PPA1, PPA2, PPAT, PPIA, PPIB, PPIF, PPL, PPP1CC, PPP1R1B, PPP1R7, PPP2CA, PPP2R1A, PPP3CA, PPP5C, PRAP1, PRDX1, PRDX2, PRDX3, PRDX4, PRDX5, PRDX6, PREP, PRKAR2A, PRKCSH, PRKDC, PRMT5, PRPF19, PRPF6, PRPF8, PRPS1, PRR15, PRRC2C, PSAP, PSAT1, PSMA1, PSMA3, PSMA4, PSMA5, PSMA6, PSMA7, PSMB1, PSMB2, PSMB4, PSMB5, PSMB6, PSMB7, PSMB8, PSMC1, PSMC2, PSMC3, PSMC4, PSMC5, PSMC6, PSMD1, PSMD10, PSMD11, PSMD12, PSMD13, PSMD14, PSMD2, PSMD3, PSMD4, PSMD5, PSMD6, PSMD7, PSME1, PSME2, PSPC1, PTBP1, PTCD3, PTGES2, PTGR1, PTK2, PTPN12, PTPRF, PTRHD1, PUF60, PYCARD, PYCR1, PYGB, QARS1, QDPR, QSOX1, RAB10, RAB11A, RAB14, RAB18, RAB1A, RAB27B, RAB3GAP2, RAB5C, RAB6A, RAB7A, RAC1, RACK1, RAD23B, RAD50, RALB, RALGAPA2, RALY, RAN, RANBP1, RANBP2, RANGAP1, RAP1B, RAP1GDS1, RAPH1, RARS1, RBBP4, RBBP6, RBM12, RBM14, RBM25, RBM4, RBM47, RBM8A, RBMX, RBP2, RCC1, RCC2, RCN1, RDH11, REEP5, REEP6, REG4, RETSAT, RHOA, RHOF, RHOT2, RHPN2, RMDN1, RNASE1, RNASET2, RNF213, RNH1, RNPEP, ROCK2, RPA1, RPIA, RPL10, RPL10A, RPL11, RPL12, RPL13, RPL13A, RPL14, RPL15, RPL17, RPL18, RPL18A, RPL19, RPL21, RPL22, RPL23, RPL23A, RPL24, RPL26, RPL27, RPL27A, RPL28, RPL29, RPL3, RPL30, RPL31, RPL35, RPL35A, RPL36, RPL36AL, RPL38, RPL4, RPL5, RPL6, RPL7, RPL7A, RPL8, RPLP0, RPLP2, RPN1, RPN2, RPS10, RPS11, RPS12, RPS13, RPS14, RPS15A, RPS16, RPS17, RPS18, RPS19, RPS2, RPS20, RPS21, RPS25, RPS26, RPS27L, RPS3, RPS3A, RPS4X, RPS5, RPS6, RPS6KA1, RPS6KA3, RPS7, RPS8, RPS9, RPSA, RRAS, RRBP1, RRP12, RSL1D1, RTCB, RTN4, RTRAF, RUVBL1, RUVBL2, S100A10, S100A11, S100A14, S100A16, S100A4, S100A6, S100P, SACM1L, SAFB, SAMM50, SAR1B, SARNP, SARS1, SART3, SBDS, SCAMP2, SCARB2, SCD, SCFD1, SCN11A, SCP2, SCRIB, SCRN1, SCYL1, SDCBP2, SDF4, SDHA, SDHB, SEC11A, SEC13, SEC16A, SEC22B, SEC23A, SEC23IP, SEC24A, SEC24C, SEC31A, SEC61A1, SEC61B, SEC62, SELENBP1, SEPTIN10, SEPTIN11, SEPTIN2, SEPTIN7, SEPTIN9, SERBP1, SERPINB1, SERPINB5, SERPINB6, SERPINH1, SF1, SF3A1, SF3A3, SF3B1, SF3B2, SF3B3, SFN, SFPQ, SFXN1, SFXN3, SGPL1, SH3BGRL3, SH3GL1, SH3GLB1, SH3KBP1, SHMT1, SHMT2, SHROOM3, SI, SKP1, SLC12A2, SLC12A7, SLC16A1, SLC16A3, SLC25A10, SLC25A13, SLC25A24, SLC25A3, SLC25A5, SLC27A6, SLC2A1, SLC30A1, SLC3A2, SLC4A4, SLC5A1, SLC67A1, SLC6A8, SLIT3, SLK, SMARCA5, SMARCC2, SMC3, SMIM24, SMS, SNAP23, SND1, SNRNP200, SNRNP70, SNRPA, SNRPA1, SNRPB, SNRPB2, SNRPD2, SNRPD3, SNX1, SNX12, SNX13, SNX2, SNX5, SNX6, SOD1, SORD, SPAG9, SPCS2, SPINT1, SPP1, SPR, SPTAN1, SPTBN1, SPTLC1, SQOR, SRC, SRI, SRP14, SRP54, SRP68, SRP72, SRP9, SRRM2, SRRT, SRSF1, SRSF2, SRSF3, SRSF6, SRSF7, SRSF9, SSB, SSBP1, SSH3, SSR1, SSRP1, ST13, ST14, STAT1, STAT3, STAU1, STBD1, STIP1, STK24, STK39, STMN2, STOML2, STRAP, STT3A, STT3B, STX7, STXBP2, STXBP3, STYXL2, SUB1, SUCLA2, SUCLG1, SUCLG2, SUGT1, SULT1A3, SUMF2, SUPT16H, SURF4, SVIL, SWAP70, SYAP1, SYNCRIP, SYNGR2, SYNJ2BP, TACSTD2, TAF15, TAGLN2, TALDO1, TARS1, TBC1D10B, TBCA, TBCB, TBCD, TBL2, TCEA1, TCOF1, TCP1, TECR, TES, TF, TFF2, TFF3, TFG, TFRC, THEM6, THRAP3, THYN1, TIMM44, TJP1, TJP2, TKFC, TKT, TLN1, TM9SF2, TM9SF3, TMED10, TMED2, TMED5, TMED9, TMOD3, TMPO, TMT1B, TMUB1, TOM1, TOMM70, TOP1, TOR1AIP1, TP53I11, TP53I3, TPD52, TPD52L2, TPI1, TPM1, TPM3, TPM4, TPP2, TPR, TPRN, TRA2B, TRAM1, TRAP1, TRAPPC3, TRIM25, TRIM28, TRIR, TSG101, TST, TTC1, TTC38, TTLL12, TTN, TUBA1B, TUBA4A, TUBB, TUBB4B, TUFM, TWF1, TWF2, TXN, TXNDC17, TXNDC5, TXNL1, TXNRD1, UBA1, UBA2, UBA6, UBAP2L, UBE2K, UBE2L3, UBE2M, UBE2N, UBE2O, UBE2V1, UBE2V2, UBR4, UBXN1, UFL1, UFM1, UGDH, UGGT1, UGP2, UGT1A1, UGT2B17, UMPS, UNC45A, UPF1, UQCRB, UQCRC1, UQCRC2, UQCRFS1, UQCRH, USH1C, USO1, USP14, USP5, USP7, USP9Y, VAMP2, VAPA, VARS1, VASP, VAT1, VBP1, VCL, VCP, VDAC1, VDAC2, VDAC3, VIL1, VILL, VNN1, VPS13C, VPS26A, VPS28, VPS29, VPS35, VPS37B, VPS45, VPS4B, VSNL1, VTA1, VWA5A, WARS1, WASF2, WASL, WBP11, WDR1, XPNPEP1, XPO1, XPO7, XRCC4, XRCC5, XRCC6, YARS1, YBX1, YBX3, YES1, YKT6, YLPM1, YTHDF2, YWHAB, YWHAE, YWHAG, YWHAH, YWHAQ, YWHAZ, ZYX, ZZEF1
